Source: Rummagene, which extracts columns of genes from supplementary tables. Genes are given as human symbols even where the study used another organism, and not in the table's order.

Genes (269): A2M, ACTN1, ADAMTS5, ADAR, AGTR1, AKR1C1, ALB, ALDH1L1, AOAH, AOX1, APOBEC3A, APOBEC3G, APOC1, APOH, ARG2, ARHGAP15, ARHGDIB, ARPC1B, ATF3, BASP1, BCL2A1, BHLHE40, BST2, BTG2, BTN3A2, BTN3A3, C1QA, C1QB, C1S, C1orf21, C3AR1, CASP1, CCL19, CCL5, CCN1, CCND1, CCR1, CD14, CD163, CD300A, CD36, CD48, CD52, CD53, CDH11, CFB, CFD, CFH, CHST15, CLEC2B, COL15A1, COL1A2, COL3A1, COL4A1, COL4A2, COL6A3, CPVL, CRYAA, CSF1R, CSTA, CTSS, CX3CR1, CXCL10, CXCL14, CXCR4, CYBB, CYP27B1, CYTIP, DDX3Y, DDX60, DEFB1, DKK3, DOCK2, DPEP1, DUSP1, EGF, EGR1, EIF2AK2, EMP3, EPHX1, EPHX2, ETNK2, EVI2A, EVI2B, FCER1G, FCN1, FGL2, FKBP5, FN1, FOS, FOSB, FPR3, FRZB, FTCD, FXYD5, G0S2, G6PC1, GADD45B, GBP1, GBP2, GDF15, GIMAP4, GLIPR1, GMFG, GNG11, GPR65, GSTA1, GUCY1A1, GZMA, HBA2, HBB, HCK, HCLS1, HERC5, HERC6, HLA-A, HLA-B, HLA-DMA, HLA-DMB, HLA-DPA1, HLA-DPB1, HLA-DQA1, HLA-DQB1, HLA-DRA, HLA-DRB1, HLA-F, HPD, HTR2B, ICAM2, IDO1, IFI16, IFI27, IFI30, IFI35, IFI44, IFI44L, IFI6, IFIH1, IFIT1, IFIT2, IFIT3, IFIT5, IFITM1, IFITM3, IGSF6, IL10RA, IRF7, IRF8, IRF9, ISG15, ISG20, ITGB2, JCHAIN, JUN, JUNB, KCNK5, KDM5D, KLF6, KLK1, LAP3, LAPTM5, LCP1, LGALS1, LGALS3BP, LIPA, LPAR6, LST1, LTF, LY6E, LY86, LY96, LYN, LYZ, MAFF, MAOA, MARCKS, MNDA, MS4A4A, MS4A6A, MX1, MX2, NCF2, NETO2, NFIL3, NIBAN1, NMI, NNMT, NPY1R, NR4A1, NRP1, OAS1, OAS2, OAS3, PARP12, PCK1, PCP4, PDGFRA, PDK4, PECAM1, PLA1A, PLA2G7, PLAC8, PLG, PLSCR1, POSTN, PPP1R3C, PRODH2, PSMB8, PSMB9, PTPRC, PTPRE, PYCARD, QPCT, RAC2, RAPGEF5, RCAN1, RETREG1, RFTN1, RGCC, RHOB, RIGI, RNASE1, RNASE6, RPS4Y1, RSAD2, RTP4, SAMHD1, SAMSN1, SDC1, SERPINA1, SERPING1, SH2B3, SIK1, SLC13A3, SLC19A2, SLC22A8, SLCO3A1, SNAI2, SOSTDC1, SP110, SRGN, STAT1, TAGLN, TAP1, TCF4, TCIM, TGFBI, THEMIS2, TIE1, TIMP1, TLR1, TLR2, TMEM140, TNC, TNFAIP8, TNFSF10, TNNC1, TRIM22, TRIM5, TSC22D3, TSPAN13, TXNRD2, TYROBP, UBD, UBE2L6, UMOD, VSIG4, XAF1, ZFP36
Column: Table2.XLSX-Sheet1-GSE32591
Caption: Click here for additional data file

Genes (1072): A2M, ABCB1, ABCC1, ABL1, ACADS, ACADVL, ACE, ACE2, ACP5, ACTB, ACTG1, ACTN1, ACTN4, ADA, ADAM10, ADAM17, ADAMTS13, ADAMTSL1, ADD1, ADD2, ADIPOQ, ADM, ADORA1, ADORA2A, AGER, AGRN, AGT, AGTR1, AGTR2, AHI1, AIF1, AIM2, AIRE, AKR1B1, AKT1, ALB, ALOX5, ALOX5AP, ALPI, ALYREF, AMBP, ANGPT2, ANKRD1, ANPEP, ANXA1, ANXA13, ANXA2, ANXA5, AOC3, AOX1, AP3B1, APAF1, APOA1, APOB, APOC3, APOE, APOH, APOL1, APOM, APP, APRT, AQP1, AQP5, AR, ARMH4, ASGR1, ASPM, ASS1, ATG4C, ATG5, ATL1, ATP4A, ATP6V1G2, ATRIP, AVPR2, AXL, AZGP1, B2M, B9D2, BANK1, BARX2, BAX, BBS12, BCAR1, BCHE, BCL2, BCL2A1, BCL2L11, BCL6, BCS1L, BDNF, BGN, BLK, BMP6, BMP7, BPI, BSG, BTK, BTLA, BTNL2, C1D, C1QA, C1QB, C1QC, C1R, C1S, C2, C2CD3, C3, C3AR1, C4A, C4B, C4B_2, C5, C5AR1, CA2, CA3, CA4, CALR, CAMK1D, CAMK4, CAMP, CARD9, CASP1, CASP10, CASP3, CASP8, CASP9, CASR, CAT, CAV1, CCDC38, CCL1, CCL11, CCL17, CCL18, CCL2, CCL26, CCL3, CCL3L1, CCL4, CCL5, CCL8, CCN2, CCNB1, CCR1, CCR2, CCR3, CCR4, CCR5, CCR6, CCR7, CD14, CD151, CD163, CD177, CD19, CD2, CD22, CD244, CD247, CD27, CD274, CD28, CD2AP, CD34, CD36, CD38, CD4, CD40, CD40LG, CD44, CD46, CD47, CD48, CD5, CD55, CD58, CD59, CD68, CD69, CD70, CD72, CD79A, CD80, CD81, CD84, CD86, CD8A, CDK1, CDK5, CDKN1A, CEBPA, CERT1, CFB, CFH, CFHR2, CFHR5, CFI, CFLAR, CFP, CHD7, CHI3L1, CHIA, CHIT1, CHRM3, CHUK, CIITA, CISH, CLEC12A, CLEC4E, CLEC6A, CLEC7A, CLU, CMA1, CMIP, CMKLR1, COG2, COL17A1, COL1A1, COL1A2, COL3A1, COL4A4, COL4A5, COL5A1, COL7A1, COL8A1, COTL1, COX5A, CP, CPQ, CR1, CR2, CRB1, CREB1, CREM, CRH, CRLS1, CRP, CRYAA, CSF1, CSF2, CSF3, CSK, CSNK2A1, CSNK2A2, CSNK2B, CST3, CTLA4, CTNNB1, CTSD, CTSG, CUBN, CX3CL1, CX3CR1, CXCL1, CXCL10, CXCL11, CXCL12, CXCL13, CXCL16, CXCL2, CXCL8, CXCL9, CXCR1, CXCR3, CXCR4, CXCR5, CYBA, CYBB, CYLD, CYP1A1, CYP1A2, CYP21A2, CYP27B1, CYP2B6, CYP2C19, CYP2C9, CYP3A4, CYP3A5, CYP4A11, DAB2, DAG1, DAO, DBH, DCN, DDHD1, DDR1, DDX39B, DDX41, DEFA1, DEFB4A, DES, DGKA, DHTKD1, DNASE1, DNASE1L3, DNASE2, DNM1, DNMT1, DNTT, DOCK8, DPP4, DSG1, DUSP1, DUSP22, E2F1, EBI3, EDN1, EDN2, EFEMP2, EFNB2, EGF, EGR1, ELANE, ELAVL1, ELK1, ELN, ENAH, ENG, ENO1, ENPEP, ENPP1, ENTPD1, EP300, EPHA5, EPHX1, EPO, EPSTI1, ESR1, ETS1, EZR, F13B, F2, F2R, F2RL1, F3, F9, FAAP20, FADD, FAR2, FAS, FASLG, FBLN5, FCAR, FCER1A, FCGR1A, FCGR2A, FCGR2B, FCGR3A, FCGR3B, FCGRT, FCN1, FCN2, FCN3, FCRL3, FCRLA, FEN1, FGA, FGB, FGF1, FGF2, FGF23, FGFR1, FGFR2, FKBP4, FLI1, FLT1, FLT3LG, FN1, FOS, FOSL2, FOXC1, FOXF1, FOXJ1, FOXO1, FOXO3, FOXP2, FOXP3, FOXR1, FST, FSTL1, FTH1, FXYD2, FYN, G6PD, GAD1, GAL, GAPDH, GAS6, GATA3, GC, GGT1, GHRL, GIMAP5, GJB2, GLA, GLI3, GLMN, GP1BA, GP2, GP6, GPRC5B, GPT, GRIN2A, GRN, GSN, GSTA1, GSTM1, GSTP1, GSTT1, GSX2, GTF2I, GUSB, GZMB, H2AC18, H2AC20, H2BC21, H3C14, HADH, HADHA, HAMP, HAVCR1, HAVCR2, HCRT, HCRTR2, HERPUD1, HGF, HIF1A, HIPK2, HIVEP3, HLA-A, HLA-B, HLA-C, HLA-DMA, HLA-DMB, HLA-DOA, HLA-DOB, HLA-DPA1, HLA-DPB1, HLA-DQA1, HLA-DQA2, HLA-DQB1, HLA-DRA, HLA-DRB1, HLA-DRB3, HLA-DRB4, HLA-DRB5, HLA-G, HMGB1, HMOX1, HNMT, HP, HPRT1, HPSE, HPX, HRG, HRH1, HRH2, HSP90AA1, HSP90B1, HSPA1A, HSPA4, HSPA5, HSPA8, HSPB1, HSPD1, HSPG2, HTR1A, ICAM1, ICOS, ICOSLG, IDO1, IFI16, IFI35, IFIH1, IFIT3, IFNA1, IFNA2, IFNAR1, IFNB1, IFNG, IFNGR1, IFNGR2, IFNL1, IFNL3, IFNL4, IFT46, IGBP1, IGF1, IGF1R, IGFBP2, IGFBP4, IGFBP7, IKZF1, IL10, IL10RA, IL11, IL12A, IL12B, IL12RB1, IL12RB2, IL13, IL15, IL16, IL17A, IL17B, IL17C, IL17F, IL17RE, IL18, IL18BP, IL18R1, IL19, IL1A, IL1B, IL1R1, IL1RAPL2, IL1RN, IL2, IL20, IL21, IL21R, IL22, IL23A, IL23R, IL24, IL25, IL27, IL27RA, IL2RA, IL2RB, IL3, IL32, IL33, IL34, IL37, IL38, IL4, IL4R, IL5, IL6, IL6R, IL6ST, IL7, IL7R, IL9, INS, INSR, INVS, IRAK1, IRF1, IRF3, IRF4, IRF5, IRF7, IRF8, ISG15, ITGA2, ITGA3, ITGA4, ITGA5, ITGA8, ITGAL, ITGAM, ITGAX, ITGB1, ITGB2, ITK, ITLN1, JAK1, JAK2, JAK3, JAZF1, JUN, KAT6B, KCNH2, KDM4C, KDR, KIAA0319L, KIAA1217, KIT, KIZ, KL, KLK1, KLK4, KLRK1, LAIR1, LAMA1, LAMB1, LAMC1, LAPTM5, LBR, LCA5, LCAT, LCK, LCN2, LCOR, LDLR, LEFTY2, LEP, LGALS1, LGALS3, LGALS8, LILRA3, LIPA, LMAN1, LOC128125817, LPA, LRBA, LRP1, LRP2, LRP8, LRPAP1, LTA, LTF, LTK, LY9, LYN, LYST, MAF, MAGI1, MAGT1, MAN2A1, MAN2B1, MANF, MAP3K14, MAP4K5, MAPK1, MAPK8, MASP1, MAVS, MB, MBL2, MCHR1, MCL1, MDK, MDM2, MECP2, MEFV, MERTK, MET, MFGE8, MICA, MICB, MIF, MKI67, MLH1, MME, MMP1, MMP12, MMP19, MMP2, MMP3, MMP7, MMP9, MPIG6B, MPL, MPO, MS4A1, MSN, MSR1, MT1A, MT2A, MTHFR, MTMR3, MTOR, MUC1, MUC20, MUS81, MX1, MX2, MYC, MYD88, MYH9, NAGA, NAGLU, NCAM1, NCOR2, NFATC2, NFE2L2, NFKB1, NFKBIA, NID1, NIN, NKX2-2, NKX2-4, NLRC5, NLRP1, NLRP3, NOD2, NOS1, NOS2, NOS3, NOTCH1, NOTCH3, NOTCH4, NPHP1, NPHS1, NPHS2, NPNT, NPPA, NPPB, NPY, NQO1, NR1H3, NR1H4, NR3C1, NRIP1, NRP1, NTRK2, NUP107, OAS1, OASL, OAZ1, ODC1, OGDH, OGG1, OPTN, OR1E1, ORM1, P2RX7, PADI4, PARP1, PATZ1, PBX1, PCNA, PDCD1, PDCD5, PDE6D, PDGFA, PDGFB, PDGFD, PDGFRA, PDGFRB, PDPN, PDSS2, PECAM1, PELI1, PF4, PFN2, PGK1, PGM1, PHB1, PHRF1, PHYH, PIGR, PIK3C2A, PIK3CD, PIK3CG, PKD1, PLA2G2A, PLA2R1, PLAT, PLAU, PLAUR, PLCE1, PLCG2, PLG, PODXL, PON1, PON2, PON3, POSTN, POU5F1, PPARA, PPARG, PPBP, PPIA, PPIG, PPP2CA, PRDM1, PRF1, PRG2, PRKCB, PRKCD, PRKD1, PRL, PRLR, PROCR, PRODH, PRPF18, PRSS1, PRTN3, PSAP, PSMB8, PSMB9, PSME3, PSORS1C1, PSORS1C2, PTEN, PTGDS, PTGER2, PTGS1, PTGS2, PTK2, PTK2B, PTN, PTPN11, PTPN22, PTPN3, PTPRC, PTPRO, PTPRQ, PTX3, PXK, PYCR2, RAB27A, RAB8A, RAI1, RARRES2, RASGRP1, RASGRP3, RBP4, RCAN1, RCC1, RDX, REN, RETN, RFLNA, RGS1, RHO, RIGI, RIPK1, RIPK2, RNASE3, RNLS, RNPC3, RO60, RORC, RPL5, RPL6, RPL7, RPLP0, RPLP1, RPLP2, RPN2, RPS27A, RPS6KB1, RRP8, RTP2, RUNX1, RXRA, S100A12, S100A4, S100A6, S100A8, S100A9, S100B, S1PR1, SAA1, SAV1, SCARB1, SCGB1A1, SDC1, SDC2, SDCCAG8, SDHB, SEC61G, SELE, SELL, SELP, SEMA3A, SEMA5A, SEPTIN2, SERF1A, SERPINA1, SERPINA3, SERPINB1, SERPINB7, SERPINC1, SERPINE1, SERPINF2, SERPING1, SERPINH1, SFTPD, SH2D1A, SHC1, SHROOM3, SIAE, SIGIRR, SIGLEC1, SIL1, SIRT1, SKIC2, SLAMF1, SLAMF6, SLAMF7, SLC11A1, SLC12A1, SLC15A4, SLC17A5, SLC17A6, SLC1A7, SLC22A11, SLC22A12, SLC22A17, SLC22A4, SLC22A5, SLC2A9, SLC35A2, SLC3A1, SLC5A1, SLC5A11, SLC6A4, SLC7A7, SLC7A8, SLC8A1, SMAD2, SMAD3, SMAD6, SMAD7, SNRNP70, SNRPB, SNRPB2, SNRPD1, SNRPD3, SNRPE, SNRPF, SNRPN, SOCS1, SOCS2, SOCS3, SOD1, SOD2, SPN, SPP1, SPTAN1, SRC, SREBF1, SRRM4, SSB, SSNA1, SSRP1, SST, SSTR3, STAT1, STAT3, STAT4, STAT5A, STAT5B, STT3A, STXBP2, SUDS3, SULT1A1, SULT1A3, SUMO4, SUV39H1, SYK, SYNPO, TASL, TBX21, TBXA2R, TCN1, TF, TFPI, TFRC, TG, TGFB1, TGFB1I1, TGFB2, TGFB3, TGFBR1, TGFBR2, TGFBR3, TGIF1, TH, THBD, THBS1, THY1, TIA1, TIAL1, TIMP1, TIMP2, TINAG, TLR1, TLR2, TLR3, TLR4, TLR5, TLR7, TLR8, TLR9, TMEM255B, TMEM63A, TMPO, TMSB10, TMX1, TNC, TNF, TNFAIP3, TNFRSF10A, TNFRSF10B, TNFRSF11A, TNFRSF11B, TNFRSF12A, TNFRSF13B, TNFRSF13C, TNFRSF17, TNFRSF18, TNFRSF1A, TNFRSF1B, TNFRSF25, TNFRSF4, TNFRSF6B, TNFRSF8, TNFSF10, TNFSF12, TNFSF13, TNFSF13B, TNFSF15, TNFSF4, TNIP1, TNP1, TOP1, TP53, TPI1, TPO, TRA, TRADD, TRAF1, TRAF2, TRAF3IP2, TRAF6, TRAP1, TRB, TRDN, TREX1, TRIM21, TRIM68, TRIM9, TRPC6, TSBP1, TTR, TUBB, TUG1, TXLNA, TYK2, TYRO3, UBASH3A, UBC, UBE2L3, UCHL1, UGT1A7, UGT2B7, UMOD, UNC13D, USP2, UTRN, VANGL2, VASP, VCAM1, VDR, VEGFA, VIM, VTCN1, VTN, VWF, WDFY4, WFDC2, WNT4, WT1, XDH, XRCC5, XRCC6, XRN2, ZAP70, ZBP1, ZBTB41, ZNF423, ZNF804A, ZNRD2
Column: Table2.XLSX-Sheet1-Genecards
Caption: Click here for additional data file

Paper: PMC8531593 (part 2 of 2)
